Paper: PMC5025555 (part 22 of 25)
Source: Rummagene, which extracts columns of genes from supplementary tables. Genes are given as human symbols even where the study used another organism, and not in the table's order.

Column: 12864_2016_3077_MOESM2_ESM.xlsx-Sheet_S5-Unnamed_136
Genes (763): AATF, ABRA, ABT1, ADAM8, ADD1, ADNP, ADNP2, AHR, AHRR, AKNA, AKT1, ALX4, ANKRD42, ANXA3, APEX1, AR, ARHGEF2, ARID3A, ARID5A, ARID5B, ARRB1, ARX, ASCL1, ASCL2, ASH1L, ASPSCR1, ATF1, ATF3, ATF4, ATF6, ATF6B, ATOH1, ATOH8, BARHL1, BARX1, BARX2, BAZ1B, BAZ2A, BCL11B, BCL3, BCL6, BCOR, BHLHE22, BHLHE40, BHLHE41, BMP7, BMPR1A, BPTF, BRD3, BRF1, BRF2, BSX, BTF3L4, BTG2, CAMK1D, CAMK1G, CAMK2A, CAMTA2, CASZ1, CBFB, CCDC59, CCND1, CCND2, CCND3, CD19, CD40, CDCA4, CDCA7L, CDH1, CDK5, CDK7, CDK9, CDKN2A, CDYL, CEBPB, CEBPD, CEBPG, CENPF, CERS2, CERS4, CHD4, CMIP, CNOT7, CNOT8, CREB3, CREB3L1, CREB3L3, CREB3L4, CREB5, CREBBP, CREBRF, CREM, CRTC1, CRY1, CRY2, CSRNP1, CSRNP2, CTBP1, CTDP1, CTNNB1, CTNND1, CUX1, CUX2, DAB2IP, DBP, DBX1, DDX3X, DEAF1, DEDD2, DGKQ, DHX9, DIDO1, DLX1, DLX2, DLX3, DLX4, DMRT2, DMRT3, DMRTA2, DMRTB1, DMTF1, DPF1, DRAP1, DUXA, DYRK2, E2F1, E2F3, E2F5, E2F6, E4F1, EBF2, EBF3, EBF4, EEF1A1, EGLN1, EGR1, EGR3, ELF2, ELF3, ELF4, ELK3, ELK4, ELOA, ELOB, EMX1, EMX2, EN1, EN2, ENC1, ENO1, EOMES, EP300, EPAS1, ERG, ESR1, ESR2, ETHE1, ETS1, ETS2, ETV1, ETV3, ETV4, ETV7, EVX1, EVX2, EYA2, FHL2, FLNA, FOS, FOSB, FOSL2, FOXA2, FOXB1, FOXB2, FOXC1, FOXC2, FOXD1, FOXD2, FOXD3, FOXE1, FOXE3, FOXF1, FOXF2, FOXG1, FOXJ1, FOXJ3, FOXK1, FOXK2, FOXL1, FOXL2, FOXN1, FOXN3, FOXO1, FOXO3, FOXO4, FOXO6, FOXP1, FOXP2, FOXP4, FOXQ1, FZD4, FZD6, GABPB1, GAS6, GAS7, GATA2, GATA3, GATA5, GATA6, GATAD2A, GLI1, GLI3, GLI4, GLIS2, GPBP1, GPBP1L1, GPX3, GRHL1, GRHL2, GSC, GTF2A1, GTF2H1, GTF2H5, GTF2I, GTF2IRD1, GTF3C5, HAND1, HDAC11, HDAC5, HDAC7, HDAC9, HES1, HES2, HES3, HES4, HES6, HIC1, HIVEP1, HIVEP2, HIVEP3, HLF, HLX, HMGA1, HMGA2, HMOX1, HMX1, HNF1A, HNF1B, HNRNPK, HOXA1, HOXA11, HOXA13, HOXA2, HOXA3, HOXB13, HOXB2, HOXB4, HOXB7, HOXB9, HOXC12, HOXC4, HOXC5, HOXC8, HOXD1, HR, HRAS, HSF1, HTT, ID1, ID2, ID3, IKBKB, IKZF4, INSM1, IRAK3, IRF1, IRF2, IRF7, IRX1, IRX3, IRX4, IRX5, ISL1, ISL2, IVNS1ABP, IWS1, JAZF1, JDP2, JMY, JUN, JUNB, JUND, JUP, KAT2A, KAT2B, KAT5, KAT6A, KAT6B, KAT7, KAT8, KCTD1, KCTD15, KDM5B, KLF10, KLF11, KLF12, KLF13, KLF14, KLF15, KLF16, KLF2, KLF4, KLF6, KLF9, KRAS, LBX1, LCOR, LDB1, LEF1, LHX1, LHX2, LHX3, LHX4, LHX5, LHX6, LHX9, LIF, LITAF, LMO4, LMX1B, LRP8, LZTR1, MAF, MAFA, MAFB, MAFF, MAFK, MALT1, MAP2K5, MAP3K13, MAP3K7, MAPK11, MAPK14, MAPK8, MAPK9, MAZ, MDM2, MECOM, MED13, MED24, MEF2C, MEF2D, MEIS1, MEIS2, METTL21A, MGA, MIXL1, MKX, MLLT10, MLXIPL, MNT, MNX1, MORF4L1, MRPL36, MSX1, MSX2, MTA1, MTA2, MTA3, MTDH, MXI1, MYB, MYBBP1A, MYBL2, MYC, MYCN, MYNN, MYT1, MZF1, NAB1, NAB2, NACC2, NCOA1, NCOA6, NEUROD2, NEUROG2, NF1, NFAT5, NFATC1, NFATC2, NFATC3, NFATC4, NFE2L3, NFIA, NFIB, NFIC, NFIL3, NFIX, NFKB1, NFKB2, NFKBIA, NFKBID, NFYA, NFYB, NHLH2, NKX1-1, NKX2-2, NKX2-3, NKX2-4, NKX2-8, NKX6-3, NLK, NOCT, NOTCH1, NPAS1, NPAS2, NPM1, NR1D1, NR1H2, NR2C1, NR2E1, NR2F1, NR2F2, NR2F6, NR3C1, NR3C2, NR4A1, NR4A2, NR4A3, NR5A1, NR5A2, NR6A1, NRF1, NTHL1, OCA2, OLIG1, OLIG2, ONECUT1, ONECUT2, ONECUT3, ORAI1, OSR1, OTP, OTULIN, OTX2, OVOL1, OVOL2, PARD6A, PARP1, PATZ1, PAX2, PAX3, PAX5, PAX6, PAX7, PAX9, PBX1, PBX3, PDGFC, PDLIM1, PER2, PFDN1, PGR, PHC2, PHF20, PHOX2A, PHOX2B, PHTF2, PIAS1, PIGM, PKNOX1, PKNOX2, PLAGL1, PLAGL2, PLPP3, PMF1, POGZ, POLR1G, POLR2H, POU2F3, POU3F2, POU4F1, POU4F3, POU6F1, PPARA, PPARD, PPARG, PPARGC1B, PPID, PRCC, PRDM1, PRDM4, PRKAA1, PRKCA, PRKCB, PRKCD, PRKCE, PRKCZ, PRKD1, PRKD2, PRMT2, PRNP, PROP1, PROX1, PRRX1, PSMA6, PSMA7, PSMC5, PTCH1, PTF1A, PTGIS, PTTG1IP, PUF60, PURA, RARA, RARG, RAX2, RB1, RBCK1, RBFOX2, RBPJ, RCAN1, RCOR1, RCOR2, REL, RELA, RELB, RELT, REST, RFX1, RFX3, RIPK1, RIPK2, RIPK4, RNF19A, RNF4, RORA, RORB, RPS6KA1, RPS6KA4, RREB1, RUNX1T1, RUNX3, RXRA, SALL3, SATB1, SCAND1, SCARF1, SCGB3A1, SCRT1, SEBOX, SETD6, SFRP5, SHH, SHOX2, SIAH1, SIGIRR, SIK1, SIM2, SIN3A, SIRT1, SIX1, SIX2, SIX3, SIX4, SIX5, SKI, SKOR1, SLC2A4RG, SMAD3, SMAD6, SMAD7, SMARCA4, SNAI1, SNAI2, SNAI3, SNAPC1, SNAPC2, SOST, SOX1, SOX11, SOX12, SOX13, SOX14, SOX17, SOX2, SOX21, SOX4, SOX9, SP100, SP2, SP3, SP6, SP8, SPDEF, SPEN, SPHK1, SRCAP, SREBF1, SREBF2, SRF, STAT5A, STRN3, SUPT3H, SUPT4H1, TACC1, TADA2A, TAF12, TAF1B, TAF2, TAF4, TAF5L, TAF6L, TARDBP, TBK1, TBL1X, TBR1, TBX1, TBX20, TBX3, TBX4, TBX6, TCEA2, TCF12, TCF15, TCF20, TCF24, TCF25, TCF3, TCF7, TCF7L2, TCFL5, TEAD1, TEAD2, TEAD3, TEAD4, TEF, TFAP2A, TFAP2B, TFAP2C, TFAP2D, TFAP2E, TFAP4, TFCP2L1, TFDP1, TFDP2, TFE3, TFEB, TGFB1, TGIF2, THBS1, THRB, TICAM1, TLE1, TLR9, TLX3, TNFAIP3, TNFRSF11A, TNIP2, TONSL, TP73, TRAF1, TRAF2, TRAF3, TRAF5, TRERF1, TRIB1, TRIB2, TRIM14, TRIM25, TRIM28, TRIM31, TRIM32, TRIM37, TRIM62, TRIM8, TRPS1, TSC22D1, TSC22D2, TSC22D4, TTC8, TWIST1, TXN, UBC, UBE2I, UBTF, UBXN7, UNCX, URI1, USF1, USF2, VAV1, VAX1, VDR, VEGFA, VEZF1, WNT1, WNT3A, WT1, WWP2, WWTR1, XBP1, YAP1, YBX1, YEATS4, YWHAZ, YY1, ZBTB1, ZBTB16, ZBTB20, ZBTB35, ZBTB38, ZC3H12A, ZEB2, ZFAT, ZFHX3, ZFP28, ZFP36L1, ZFP36L2, ZFP37, ZFPM1, ZFPM2, ZGPAT, ZHX1, ZHX2, ZHX3, ZIC2, ZIC5, ZKSCAN3, ZKSCAN5, ZMYM2, ZMYND8, ZNF135, ZNF148, ZNF19, ZNF207, ZNF217, ZNF24, ZNF263, ZNF274, ZNF292, ZNF367, ZNF398, ZNF423, ZNF438, ZNF446, ZNF461, ZNF467, ZNF488, ZNF544, ZNF623, ZNF628, ZNF630, ZNF639, ZNF665, ZNF668, ZNF7, ZNF750, ZNF770, ZNF808, ZNF81, ZNF836, ZXDC

Column: 12864_2016_3077_MOESM2_ESM.xlsx-Sheet_S5-Unnamed_137
Genes (695): ABT1, ADAM8, ADNP, ADNP2, AFF1, AHRR, AIP, AKNA, AKT1, ALX3, ALX4, ANKRD42, APBB1, APEX1, ARHGEF2, ARID3A, ARID3B, ARID5A, ARID5B, ARRB1, ARRB2, ASCL1, ASCL2, ASH1L, ASPSCR1, ATF1, ATF3, ATF4, ATF7IP, ATOH8, BACH1, BACH2, BARHL1, BARHL2, BARX1, BARX2, BATF3, BAZ1B, BAZ2A, BCL11B, BCL3, BCL6, BCOR, BHLHA9, BHLHE40, BHLHE41, BMAL1, BMP7, BMPR1A, BPTF, BRD3, BRF2, BTG2, CAMK1D, CARD11, CASZ1, CAVIN1, CBFA2T3, CBFB, CBL, CC2D1B, CCND1, CCND2, CCND3, CDCA4, CDCA7L, CDK5, CDK9, CDYL, CEBPA, CEBPB, CEBPD, CEBPG, CERS2, CERS4, CFLAR, CHD4, CITED2, CLU, CMIP, CNOT7, CNOT8, COMMD7, CREB3, CREB3L1, CREB5, CREBBP, CREBRF, CREM, CRTC1, CRTC3, CRY1, CSRNP1, CTBP1, CTCF, CTDP1, CTNNBIP1, CUX1, CUX2, CYLD, DAB2IP, DAP, DBP, DDX3X, DEAF1, DEDD2, DGKQ, DHX9, DIDO1, DLX1, DLX2, DLX4, DMBX1, DMRT2, DMRT3, DMRTA2, DMRTB1, DPF1, DUXA, DYNC2I1, DYRK2, E2F2, E2F3, E2F6, E2F8, EBF2, EBF3, EBF4, EEF1A1, EGLN1, EGR1, EGR3, ELF2, ELF3, ELF4, ELK3, ELOA, ELOB, EMX1, EMX2, EN1, EN2, ENDOG, ENO1, EOMES, EPAS1, ESRRA, ETS1, ETS2, ETV2, ETV3, ETV3L, ETV4, ETV6, EVX2, EZH2, FBXW7, FEV, FIZ1, FLNA, FOS, FOSB, FOSL2, FOXB1, FOXB2, FOXC1, FOXD2, FOXD3, FOXE1, FOXF1, FOXF2, FOXH1, FOXJ1, FOXJ2, FOXK1, FOXK2, FOXL1, FOXL2, FOXN1, FOXN3, FOXN4, FOXO1, FOXO3, FOXO4, FOXO6, FOXP1, FOXP4, FOXQ1, GAS6, GATA2, GATA3, GATA4, GATA5, GATAD2A, GBX2, GFI1, GLI1, GLI4, GLIS2, GLIS3, GPBP1, GPBP1L1, GSC, GSK3B, GSX2, GTF2A1, GTF2H5, GTF2I, GTF2IRD1, GTF3A, GTF3C5, HAND1, HAND2, HCFC1, HDAC11, HDAC5, HDAC7, HELT, HES1, HES2, HES3, HES4, HES6, HES7, HEY2, HIC1, HIF1AN, HIVEP1, HIVEP2, HIVEP3, HLF, HMGA1, HMGA2, HMGB1, HMOX1, HMX1, HMX2, HNF1B, HNRNPD, HOPX, HOXA1, HOXA11, HOXA4, HOXB1, HOXB2, HOXB4, HOXB5, HOXB7, HOXC13, HOXC4, HOXC9, HOXD1, HOXD10, HOXD8, HSF1, ICAM1, ID1, ID2, ID3, IKBKB, IKZF1, IL10, INSM1, IRAK1, IRAK2, IRAK3, IRF1, IRF2, IRF4, IRF5, IRF7, IRF8, IRX1, IRX3, IRX4, IRX5, IRX6, ISL2, JAZF1, JDP2, JMY, JUN, JUNB, JUND, KAT2B, KAT5, KAT6A, KAT6B, KAT8, KCTD15, KDM5B, KLF1, KLF10, KLF11, KLF12, KLF13, KLF15, KLF16, KLF2, KLF3, KLF4, KLF6, KLF9, KRAS, L3MBTL1, LBX1, LBX2, LCOR, LDB1, LEF1, LHX1, LHX2, LHX3, LHX4, LHX5, LHX9, LIF, LITAF, LMO4, LMX1B, LRP8, LZTS1, MACROH2A1, MAF, MAFA, MAFF, MAFG, MAFK, MALT1, MAMSTR, MAP3K10, MAP3K7, MAPK11, MAPK3, MAPK8, MAPK9, MAX, MAZ, MDFI, MDFIC, MECOM, MEF2C, MEF2D, MEIS2, MEIS3, METTL21A, MKX, MLX, MLXIPL, MNT, MNX1, MRPL36, MSX1, MTA1, MTA3, MTDH, MTPN, MXI1, MYB, MYBBP1A, MYC, MYCN, MYD88, MYOG, MYT1, MYT1L, NAA15, NAB1, NAB2, NACC2, NBN, NCOA1, NCOA6, NEUROD1, NEUROG2, NFAM1, NFATC1, NFATC2, NFATC3, NFE2L3, NFIA, NFIC, NFIL3, NFIX, NFKB1, NFKBIA, NFKBID, NFKBIE, NFKBIZ, NFYA, NKX1-1, NKX1-2, NKX2-1, NKX2-2, NKX2-3, NKX2-5, NKX3-2, NKX6-2, NKX6-3, NOD2, NOTCH1, NPAS2, NR1D1, NR1H2, NR1I2, NR2E1, NR2F1, NR2F6, NR3C1, NR3C2, NR4A1, NR4A2, NR4A3, NR6A1, NRF1, NTRK1, OCA2, OLIG1, OLIG2, OLIG3, ONECUT1, ONECUT2, ONECUT3, ORAI1, OSR1, OTP, OTX1, OVOL2, PARP10, PAX2, PAX5, PAX7, PBX2, PDX1, PEG3, PELI1, PER2, PHC2, PHF1, PHF20, PHOX2A, PHTF2, PIAS1, PIAS4, PIM1, PITX1, PKNOX1, PLAGL1, POGZ, POLR1G, POLR2A, POLR2E, POU2F2, POU3F1, POU3F2, POU3F3, POU4F1, POU6F1, PPARA, PPARD, PPARGC1B, PPP1R13L, PRCC, PRDM1, PRDM14, PRDM16, PRDM2, PRKCA, PRKCB, PRKCD, PRKCE, PRKCQ, PRKD2, PRMT2, PROX1, PRRX2, PSMA6, PSMA7, PTCH1, PTHLH, PTTG1, PTTG1IP, PURA, PYDC1, RAB23, RARA, RARG, RASSF1, RAX, RBCK1, RBFOX2, RBL1, RBL2, RBPJ, RCAN1, RCOR1, RCOR2, REL, RELA, RELT, RERE, REST, RFX1, RFX3, RGCC, RIPK1, RIPK2, RIPK4, RNF19A, RPS6KA1, RPS6KA4, RPS6KA5, RPTOR, RREB1, RUNX3, RXRA, SALL3, SATB1, SCAND1, SCARF1, SCMH1, SCRT1, SETD6, SHH, SIGIRR, SIK1, SIM2, SIN3A, SIRT6, SIX2, SIX3, SIX4, SIX5, SKI, SKOR1, SLC2A4RG, SMAD2, SMAD3, SMAD4, SMAD6, SMAD7, SMARCD3, SNAI3, SNAPC1, SOST, SOX1, SOX12, SOX13, SOX2, SOX21, SOX8, SOX9, SP3, SP5, SPEN, SPHK1, SRCAP, SREBF1, SREBF2, SRF, SRI, STAT3, STAT5A, STAT5B, STK4, SUB1, SUPT3H, TAB2, TADA2A, TAF12, TAF4, TAF6L, TAL1, TBL1X, TBX1, TBX18, TBX2, TBX20, TBX21, TBX4, TCF20, TCF3, TCF7, TCF7L2, TCFL5, TEAD1, TEAD3, TEAD4, TEF, TFAP2C, TFAP4, TFCP2, TFCP2L1, TFDP1, TFEB, TGFB1, TGFBR3, TGIF1, TLE1, TLE4, TLR9, TLX2, TNFAIP3, TNFRSF10A, TNFRSF11A, TNFRSF4, TP73, TRADD, TRAF1, TRAF2, TRAF3, TRAF5, TRERF1, TRIB1, TRIM14, TRIM25, TRIM31, TRIM38, TRIM62, TRIM8, TSC22D2, TSC22D3, TSC22D4, TSHZ1, TSHZ2, TSHZ3, TWIST2, TXK, TXN, UBC, UBE2I, UBE2N, UBE2V1, UBP1, UBTF, UNCX, URI1, USF1, USF2, USP7, VAV1, VDR, VEGFA, VEZF1, VSX1, VSX2, WNT1, WNT3A, WT1, XBP1, XRCC5, YAP1, YBX1, YWHAZ, YY1, ZBTB16, ZBTB17, ZBTB20, ZBTB25, ZBTB35, ZBTB38, ZC3H12A, ZEB2, ZFAT, ZFHX3, ZFP28, ZFP36L1, ZFP36L2, ZFPM1, ZHX2, ZIC2, ZIC5, ZKSCAN1, ZKSCAN2, ZMYND8, ZNF146, ZNF165, ZNF180, ZNF217, ZNF263, ZNF292, ZNF367, ZNF398, ZNF423, ZNF436, ZNF438, ZNF467, ZNF518B, ZNF639, ZNF665, ZNF7, ZNF750, ZNF789, ZSCAN5C, ZXDC

Column: 12864_2016_3077_MOESM2_ESM.xlsx-Sheet_S5-Unnamed_138
Genes (370): ABT1, ADAM8, ADNP, AFF4, AIM2, AKNA, ANKRD1, ANXA3, ARHGAP35, ARID5A, ARID5B, ARRB1, ARRB2, ATF1, ATF3, ATF4, BACH1, BACH2, BATF3, BAZ1B, BAZ2A, BCL11B, BCL3, BCL6, BCLAF1, BCOR, BHLHE40, BLZF1, BRD3, BTG2, CAMK1D, CARD11, CARD8, CASZ1, CBFB, CC2D1B, CCNA1, CCND2, CCND3, CD19, CDCA4, CDCA7L, CDK5, CDK9, CEBPB, CEBPD, CERS2, CERS3, CERS4, CFLAR, CHD4, CIITA, CITED2, CREB1, CREB3L4, CREB5, CREBBP, CREBRF, CREM, CRTC3, CRY1, CSRNP1, CTBP1, CTCF, CTDP1, CYLD, DAXX, DDX3X, DIDO1, DYNC2I1, DYRK2, E2F1, E2F2, E2F3, E2F5, EDEM2, EEF1A1, EGR1, EGR3, ELF2, ELF4, ELK3, ELK4, ENO1, ENPP2, EP300, EPAS1, ESRRA, ETS1, ETS2, ETV2, ETV5, ETV6, FOS, FOSB, FOSL2, FOXB1, FOXJ2, FOXK2, FOXN2, FOXN3, FOXO1, FOXO3, FOXP1, GABPB1, GATA3, GFI1, GLIS2, GPBP1, GTF2A1, GTF2I, GTF3A, HCFC1, HDAC7, HES1, HES4, HIC1, HIF1A, HIF1AN, HIPK1, HIVEP1, HIVEP2, HMGA1, HMGB1, HMOX1, HNRNPD, HNRNPK, HOXB7, HRAS, HTT, ICAM1, ID2, ID3, IFI16, IKBKB, IKZF1, IRAK2, IRF1, IRF2, IRF4, IRF7, IRF9, ISL2, IVNS1ABP, JMY, JUN, JUNB, JUND, KAT2B, KAT5, KAT6A, KAT6B, KAT8, KDM5B, KLF10, KLF11, KLF12, KLF13, KLF16, KLF2, KLF6, KLF7, KLF9, KRAS, LCOR, LDB1, LEF1, LMO4, MACROH2A1, MAF, MAFF, MAFG, MAFK, MALT1, MAMSTR, MAX, MAZ, MDFIC, MECP2, MEF2D, METTL21A, MGA, MIS18BP1, MLLT10, MLX, MNT, MRPL36, MSL3, MSRB2, MTDH, MXI1, MYB, MYBL2, MYC, MZF1, NBN, NCOA1, NCOA6, NFATC1, NFATC2, NFATC3, NFIL3, NFKB1, NFKB2, NFKBIA, NFKBID, NFKBIE, NFKBIZ, NFYA, NLK, NLRC5, NOTCH2, NR1D1, NR2C1, NR3C1, NR4A2, NR4A3, NR6A1, ORAI1, OTULIN, PATZ1, PBX4, PER1, PFDN4, PHF20, PLAGL1, PMF1, POGZ, POLR2B, POU3F1, POU3F2, PPARA, PPARD, PRCC, PRDM1, PRDM14, PRDM2, PRDX3, PRKCB, PRKCQ, PRKD2, PSMA6, PTCH1, PTGIS, PTHLH, PURA, RAD23B, RARA, RARG, RBCK1, RBL1, RCOR1, RELB, RFX1, RFX3, RIOX2, RIPK1, RIPK2, RORC, RPS6KA5, RPTOR, RREB1, RXRA, SATB1, SF1, SGK1, SIN3A, SIVA1, SIX5, SKOR1, SLC2A4RG, SMAD2, SMAD3, SMAD6, SNAI3, SNAPC2, SND1, SOX12, SP110, SP3, SP4, SPEN, SRA1, SRCAP, SREBF1, SREBF2, STAT1, STAT5A, STAT5B, STK4, SUB1, SUPT3H, TAB2, TAF6L, TBL1X, TBX21, TCERG1, TCF20, TCF25, TCF7, TEF, TFAP4, TFEB, TGFBR3, TGIF1, THBS1, TMF1, TNF, TNFAIP3, TRAF1, TRAF2, TRAF5, TRERF1, TRIB1, TRIB2, TRIM14, TRIM25, TRIM26, TRIM31, TRIM38, TRIM62, TRIM8, TRPS1, TSC22D3, TUT4, TXK, TXN, UBC, UBE2V1, USF2, VAV1, VEGFA, VEZF1, WWP2, XBP1, XPO1, YBX1, YEATS4, YWHAZ, YY1, ZBTB1, ZBTB35, ZC3H12A, ZFAT, ZFP36L1, ZFP36L2, ZFPM1, ZHX2, ZKSCAN1, ZKSCAN4, ZKSCAN5, ZMYM2, ZMYND8, ZNF140, ZNF217, ZNF224, ZNF274, ZNF367, ZNF398, ZNF438, ZNF445, ZNF518B, ZNF630, ZNF668, ZNF696, ZNF750, ZNF770, ZNF789, ZSCAN10, ZXDC

Column: 12864_2016_3077_MOESM2_ESM.xlsx-Sheet_S5-Unnamed_139
Genes (786): ABT1, ADAM8, ADNP, ADNP2, AEBP1, AHRR, AIP, AKNA, AKT1, ALK, ALX3, ALX4, AMH, ANKRD30B, ANXA3, APBB1, APBB2, APEX1, ARHGAP35, ARHGEF2, ARID3B, ARID5A, ARID5B, ARL6IP4, ARRB1, ARRB2, ARX, ASCL2, ASH1L, ASPSCR1, ATF1, ATF3, ATF4, ATF7IP, ATG7, BACH1, BACH2, BARHL1, BARHL2, BARX1, BARX2, BATF, BATF3, BAZ1B, BAZ2A, BCL11B, BCL3, BCL6, BCLAF1, BCOR, BHLHE40, BHLHE41, BMAL1, BPTF, BRD3, BRD7, BRF1, BRF2, BTG2, CACTIN, CAMK1D, CAMK1G, CARD11, CARD8, CASZ1, CBFA2T3, CBFB, CC2D1B, CCND1, CCND2, CCND3, CD34, CD40, CDCA7, CDCA7L, CDH1, CDK3, CDK5, CDK9, CDKN2A, CDX2, CDYL, CEBPA, CEBPB, CEBPD, CERS2, CERS3, CERS4, CERS5, CFLAR, CHCHD3, CHD4, CIITA, CITED2, CITED4, CLU, CMIP, CNOT7, CNOT8, COMMD7, CREB3, CREB3L1, CREB3L4, CREB5, CREBBP, CREBL2, CREBRF, CREM, CRTC3, CRY1, CSRNP1, CTBP1, CTCF, CTDP1, CUX1, CUX2, CYLD, DAP, DBP, DDX3X, DEAF1, DGKQ, DIDO1, DLX2, DLX4, DLX5, DLX6, DMBX1, DMRT3, DMRTA2, DMRTB1, DMTF1, DPF1, DRGX, DYNC2I1, DYRK2, E2F2, E2F3, E2F8, EBF2, EBF3, EBF4, EEF1A1, EGR1, EGR3, ELF2, ELF4, ELK3, ELOA, EMX1, EMX2, EN1, EN2, ENDOG, ENO1, EOMES, EP300, EPAS1, ESR2, ESRRA, ETHE1, ETS1, ETS2, ETV2, ETV3, ETV3L, ETV6, EVX2, EZH2, FER, FIZ1, FLNA, FOS, FOSB, FOSL2, FOXC1, FOXD2, FOXD3, FOXD4, FOXE1, FOXF1, FOXF2, FOXH1, FOXJ1, FOXJ2, FOXK1, FOXK2, FOXL1, FOXL2, FOXN3, FOXO1, FOXO3, FOXO6, FOXP1, FOXP4, FOXQ1, GABPB1, GAS6, GATA2, GATA3, GATA4, GATA6, GATAD2A, GBX1, GFI1, GFI1B, GLI1, GLI4, GLIS2, GLIS3, GPBP1, GPX3, GRHL3, GSC, GSX2, GTF2A1, GTF2E2, GTF2H5, GTF2I, GTF2IRD1, GTF3A, HAND1, HAND2, HCFC1, HCK, HCLS1, HDAC1, HDAC5, HDAC7, HES1, HES2, HES3, HES4, HES5, HES6, HES7, HEYL, HIC1, HIF1A, HIPK2, HIVEP1, HIVEP2, HIVEP3, HLX, HMGA1, HMGB1, HMGB2, HMOX1, HMX1, HMX2, HNF1B, HNRNPD, HOXA1, HOXA11, HOXA7, HOXB1, HOXB2, HOXB4, HOXB7, HOXC12, HOXC8, HOXD1, HOXD4, HOXD8, HR, HTT, ID1, ID2, ID3, IFI16, IKBKB, IKZF1, IKZF4, IL10, INSM1, IRAK1, IRAK2, IRF1, IRF2, IRF4, IRF5, IRF7, IRF8, IRF9, IRX1, IRX3, IRX4, IRX5, ISL2, IVNS1ABP, JAK2, JDP2, JMY, JUN, JUNB, JUND, KAT2B, KAT5, KAT6A, KAT6B, KAT7, KAT8, KCTD15, KDM5A, KDM5B, KLF1, KLF10, KLF11, KLF12, KLF13, KLF14, KLF15, KLF16, KLF2, KLF3, KLF4, KLF6, KLF7, KLF9, KRAS, LBX1, LBX2, LDB1, LEF1, LHX1, LHX2, LHX3, LHX4, LHX5, LHX9, LIF, LITAF, LMO4, LMX1B, LRP8, LZTFL1, LZTS1, MACROH2A1, MAF, MAFA, MAFB, MAFF, MAFG, MAFK, MALT1, MAP3K7, MAPK1, MAPK11, MAPK3, MAPK9, MAX, MAZ, MBTPS1, MDFI, MECOM, MECP2, MED24, MED27, MEF2C, MEF2D, MEIS2, MEIS3, MEOX1, MESP1, METTL21A, MGA, MIS18BP1, MIXL1, MKX, MLLT10, MLX, MLXIPL, MNT, MNX1, MRPL36, MSL3, MSX1, MSX2, MTA1, MTA2, MTA3, MTDH, MTF2, MTPN, MXI1, MYB, MYBBP1A, MYBL2, MYC, MYCN, MYD88, MYT1, MYT1L, MZF1, NAA15, NAB1, NAB2, NACC2, NBN, NCOA1, NCOA6, NEUROD1, NEUROG2, NFAM1, NFAT5, NFATC1, NFATC2, NFATC3, NFATC4, NFE2L3, NFIA, NFIB, NFIC, NFIL3, NFIX, NFKBIA, NFKBID, NFKBIE, NFKBIZ, NFX1, NFYA, NIF3L1, NKX1-1, NKX2-1, NKX2-2, NKX2-3, NKX2-5, NKX3-1, NKX3-2, NKX6-2, NKX6-3, NLK, NLRC5, NOBOX, NOCT, NOD2, NOTCH1, NPAS1, NPAS2, NPAT, NR1D1, NR1H2, NR2E1, NR2F1, NR2F6, NR3C1, NR3C2, NR4A1, NR4A2, NR4A3, NR5A1, NR5A2, NR6A1, NRF1, NTHL1, NTRK1, OCA2, OLIG1, OLIG2, OLIG3, ONECUT1, ONECUT2, ONECUT3, OPTN, ORAI1, ORC6, OTP, OTX1, OVOL2, PARD6A, PARP10, PAX2, PAX3, PAX5, PAX6, PAX7, PBX3, PBX4, PBXIP1, PCBD1, PDX1, PELI1, PER2, PFDN1, PHB1, PHF20, PHOX2A, PIAS1, PIAS4, PIM1, PITX2, PITX3, PKNOX1, PKNOX2, PLAGL1, PLAGL2, PMF1, POGZ, POLR1G, POLR2D, POU2F2, POU2F3, POU3F1, POU3F2, POU3F3, POU4F1, POU6F1, PPARA, PPARGC1B, PRCC, PRDM1, PRDM14, PRDM16, PRDM2, PRDM5, PRKCA, PRKCB, PRKCD, PRKCE, PRKCQ, PRKCZ, PRKD2, PRMT2, PRRX2, PSMA6, PSMA7, PSMC5, PTCH1, PTF1A, PTGIS, PTTG1IP, PURA, RARA, RARG, RASSF1, RAX, RAX2, RBCK1, RBL1, RBPJ, RCAN1, RCOR1, RCOR2, RELT, RERE, REST, REXO4, RFX1, RFX3, RFX8, RGCC, RIOX2, RIPK1, RIPK2, RIPK4, RNF10, RNF19A, RNF4, RORC, RPS6KA1, RPS6KA4, RPS6KA5, RPTOR, RREB1, RUNX3, RXRA, SALL3, SATB1, SATB2, SCAND1, SCARF1, SCMH1, SCRT1, SETD6, SFRP5, SGK1, SHH, SHOX2, SIAH1, SIGIRR, SIK1, SIM1, SIM2, SIN3A, SIRT6, SIVA1, SIX2, SIX3, SIX4, SIX5, SKI, SKOR1, SLC2A4RG, SMAD2, SMAD3, SMAD5, SMAD6, SMAD7, SMARCA5, SMARCD3, SMO, SNAI1, SNAI3, SNAPC1, SND1, SOST, SOX1, SOX10, SOX12, SOX13, SOX21, SOX30, SOX4, SOX8, SOX9, SP100, SP110, SP3, SP4, SP5, SP9, SPEN, SRA1, SREBF1, SREBF2, SRF, STAT1, STAT3, STAT4, STAT5A, STK4, STON1, SUB1, SUPT3H, TAB2, TACC1, TACC3, TAF10, TAF12, TAF1B, TAF4, TAF6L, TBL1X, TBR1, TBX1, TBX2, TBX20, TBX21, TBX4, TBXT, TCEA1, TCEA2, TCF15, TCF20, TCF25, TCF3, TCF7, TCF7L2, TCFL5, TEAD1, TEAD3, TEAD4, TFAP2A, TFAP2C, TFAP2E, TFAP4, TFCP2L1, TFDP1, TFEB, TGFBR3, TGIF1, THBS1, TLE1, TLE4, TLX1, TLX2, TLX3, TNFAIP3, TNFRSF10A, TNFRSF11A, TNFRSF4, TNIP2, TRAF1, TRAF2, TRAF3, TRAF5, TRERF1, TRIB1, TRIB2, TRIM14, TRIM25, TRIM26, TRIM27, TRIM38, TRIM62, TRIM8, TRPS1, TSC22D1, TSC22D2, TSC22D3, TSC22D4, TSHZ1, TSHZ2, TSHZ3, TXK, TXN, UBC, UBE2I, UBE2N, UBE2V1, UBTF, UNCX, URI1, USF1, USF2, USP7, VAV1, VAX1, VAX2, VDR, VEGFA, VEZF1, VSX1, VSX2, WNT10B, WNT3A, WT1, WWOX, WWP2, XBP1, YAF2, YBX1, YWHAZ, YY1, ZBTB1, ZBTB17, ZBTB20, ZBTB35, ZBTB38, ZC3H12A, ZEB1, ZEB2, ZFHX3, ZFP36L1, ZFP36L2, ZFP37, ZFP90, ZFPM1, ZGPAT, ZHX1, ZHX2, ZIC1, ZIC2, ZIC3, ZKSCAN4, ZKSCAN5, ZMYM2, ZMYND8, ZNF135, ZNF14, ZNF140, ZNF217, ZNF224, ZNF267, ZNF274, ZNF280B, ZNF292, ZNF334, ZNF354C, ZNF367, ZNF398, ZNF423, ZNF436, ZNF438, ZNF446, ZNF496, ZNF518B, ZNF521, ZNF605, ZNF630, ZNF668, ZNF750, ZNF789, ZSCAN18, ZSCAN2, ZXDC

Column: 12864_2016_3077_MOESM2_ESM.xlsx-Sheet_S5-Unnamed_140
Genes (337): ABRA, ADAM8, AHR, AHRR, AIP, AKNA, ARHGAP35, ARHGEF2, ARID5A, ARID5B, ARRB2, ATF1, ATF7IP, ATG7, BACH1, BACH2, BATF3, BAZ2A, BCL10, BCL11B, BCL3, BCL6, BCOR, BHLHE40, BMAL1, BRD7, BTG2, CAMK1D, CARD11, CASK, CBFB, CCND2, CCND3, CDCA7, CDK9, CEBPD, CERS3, CERS4, CERS5, CFLAR, CHD4, CIITA, CITED2, CMIP, CNOT7, CREB1, CREB3L2, CREB3L4, CREBL2, CREM, CRY1, CRY2, CTBP1, CTCF, CTDP1, CUX2, CYLD, DAXX, DDX3X, DHX9, DMTF1, E2F1, E2F2, E2F3, EEF1A1, EGLN1, EGR1, ELK3, ENO1, EOMES, ERCC4, ESR1, ESRRA, ETS1, ETV6, ETV7, FLNA, FOSB, FOSL2, FOXC1, FOXK2, FOXN3, FOXO1, FOXO3, FOXP1, GABPB1, GATA3, GPBP1, GSK3B, GTF2H1, GTF3A, GTF3C1, HCFC1, HCLS1, HES1, HIC1, HIF1AN, HIPK1, HIPK2, HIVEP1, HIVEP2, HLF, HMGA1, HMOX1, HNRNPD, HOPX, HTT, ICAM1, ID2, IFI16, IKBKB, IKZF1, IL4, IL5, IL6, IRF1, IRF2, IRF7, IRF9, IVNS1ABP, JMY, JUN, JUNB, JUND, KAT2B, KAT5, KAT6A, KAT6B, KAT8, KDM3A, KLF10, KLF12, KLF13, KLF16, KLF2, KLF6, KLF7, KLF9, LDB1, LITAF, LMO4, LZTR1, LZTS1, MAFF, MAFG, MALT1, MAMSTR, MAPK9, MAPKAPK3, MAX, MAZ, MDFIC, MED17, MEF2A, MEF2D, MEIS3, MLX, MNT, MRPL36, MSC, MTDH, MXI1, MYB, MYC, MYNN, MZF1, NAB1, NCOA6, NFAT5, NFATC2, NFATC3, NFE2L3, NFIL3, NFKB1, NFKB2, NFKBIA, NFKBID, NFKBIZ, NFYC, NOCT, NOD2, NOTCH1, NPAT, NPM1, NR1D2, NR1H2, NR2C1, NR3C1, NR4A2, NR4A3, NR6A1, NTRK1, ORAI1, OTULIN, PARP1, PCNA, PELI1, PER1, PHF20, PHTF2, PIM1, PKNOX1, PMF1, PML, POLR2B, POLR2E, POU2F2, PPARD, PPP1R13L, PRDM1, PRDM14, PRDX3, PRKCA, PRKCB, PRKCQ, PRKD2, PRMT2, PRNP, PTGIS, PTTG1, PTTG1IP, RARA, RARG, RASSF1, RBBP8, RBCK1, RBL1, RBL2, RBPJ, RCOR2, REL, RELB, RFX1, RFX3, RIPK1, RNF19A, RORC, RPS6KA1, RPS6KA5, RPTOR, RUNX3, RXRA, SATB1, SF1, SIM1, SIN3A, SIX5, SKI, SKOR1, SMAD2, SMAD3, SMAD4, SMAD6, SMAD7, SMARCA4, SNAPC2, SP1, SP100, SP140, SP3, SP4, SPEN, SRCAP, SREBF1, SRI, STAT1, STAT3, STAT4, STK4, SUB1, SUPT3H, TAB2, TAF12, TAF1B, TAF6L, TBK1, TBL1X, TCF25, TEF, TFAP4, TGFBR3, TGIF1, TLR9, TNF, TNFAIP3, TNFRSF11A, TNFRSF4, TRAF1, TRAF3, TRAF5, TRERF1, TRIB1, TRIB2, TRIM14, TRIM22, TRIM25, TRIM27, TRIM52, TRIM8, TRRAP, TSC22D2, TSC22D3, TSHZ1, TXK, UBC, UFL1, URI1, VAV1, VDR, WDR11, YBX1, YEATS4, YWHAZ, YY1, ZBTB1, ZBTB35, ZBTB4, ZBTB48, ZC3H12A, ZFP36L1, ZFP36L2, ZFPM1, ZKSCAN5, ZMYM2, ZNF146, ZNF213, ZNF217, ZNF263, ZNF287, ZNF302, ZNF367, ZNF438, ZNF446, ZNF518B, ZNF668, ZSCAN2, ZSCAN22

Column: 12864_2016_3077_MOESM2_ESM.xlsx-Sheet_S5-Unnamed_141
Genes (463): AATF, ABT1, ADAM8, ADNP2, AFF4, AHR, AKNA, ANKRD1, ANXA3, APEX1, ARHGAP35, ARHGEF2, ARID5A, ARID5B, ARRB1, ARRB2, ATF1, ATF6, ATF7IP, ATG7, BACH1, BATF3, BAZ2A, BBS5, BCL10, BCL11B, BCL3, BCL6, BCLAF1, BCOR, BHLHE40, BIRC2, BLZF1, BMAL1, BTAF1, BTG2, CAMK1D, CARD11, CARD8, CBFB, CBL, CCND2, CCND3, CD19, CDCA4, CDCA7, CDCA7L, CDK5, CEBPB, CEBPD, CEBPG, CERS2, CERS3, CFLAR, CHD4, CIITA, CITED2, CNOT7, CREB1, CREB3, CREB3L1, CREB3L4, CREBBP, CREBL2, CREM, CRTC3, CSRNP1, CTDP1, CYLD, DAP, DAXX, DBP, DDX3X, DLX1, DMBX1, DMRTB1, DRAP1, DVL2, E2F1, E2F2, E2F3, EEF1A1, EGLN1, EGR1, EGR3, ELF1, ELF2, ELF4, ELK1, ELK3, ELK4, ENO1, ENPP2, ENY2, EOMES, EP300, EPAS1, ESR1, ESRRA, ETHE1, ETS1, ETS2, ETV2, ETV6, ETV7, EZH2, FBXW7, FLNA, FOS, FOSB, FOSL2, FOXB1, FOXJ1, FOXJ2, FOXK2, FOXN2, FOXN3, FOXO1, FOXP1, GABPB1, GATA3, GFI1, GLIS3, GPBP1, GSK3B, GTF2B, GTF3A, HCFC1, HCLS1, HDAC7, HES1, HEY2, HHEX, HIF1A, HIPK1, HIPK2, HIVEP2, HIVEP3, HMGB2, HMOX1, HNF1B, HNRNPD, HNRNPK, HOPX, HOXB1, HOXB7, HTATSF1, ICAM1, ID2, IFI16, IKBKB, IKZF1, IL5, IL6, IRAK2, IRF1, IRF2, IRF4, IRF7, IRF9, ISL2, IVNS1ABP, IWS1, JAK2, JMY, JUN, JUNB, JUND, KAT2B, KAT5, KAT6A, KAT6B, KCTD15, KDM3A, KLF10, KLF12, KLF13, KLF14, KLF16, KLF2, KLF3, KLF6, KLF7, KLF8, KLF9, KRAS, LCOR, LDB1, LEF1, LITAF, LMO4, LRP8, LZTR1, LZTS1, MAF, MAFF, MAFG, MAMSTR, MAPK10, MAPK3, MAPK7, MAPKAPK3, MAX, MAZ, MDFIC, MEF2D, MGA, MKKS, MLX, MNAT1, MNT, MRPL36, MSX1, MTA2, MTDH, MTPN, MXI1, MYB, MYC, MYNN, MZF1, NAA15, NAB1, NCOA1, NF1, NFAT5, NFATC1, NFATC2, NFATC3, NFE2L3, NFIA, NFIL3, NFKB1, NFKB2, NFKBIA, NFKBID, NFKBIZ, NFX1, NFYA, NFYC, NLRC5, NOCT, NOD2, NOTCH2, NPAT, NPM1, NR1D1, NR1H2, NR2C1, NR3C1, NR4A1, NR4A2, NR4A3, NR5A2, NR6A1, NTRK1, OCA2, ORAI1, OTULIN, PA2G4, PARP1, PATZ1, PBX4, PELI1, PER1, PHF1, PHF20, PHTF1, PHTF2, PIAS1, PIM1, PKNOX1, PLA2G10, PLAGL1, PLAGL2, PMF1, POU2F2, POU3F1, POU5F1B, PPARD, PPP1R13L, PRDM1, PRDM14, PRDM2, PRDX3, PRKAA1, PRKCA, PRKCB, PRKCQ, PRKD2, PRMT2, PRNP, PSMA6, PTGIS, PTTG1, PTTG1IP, PURA, RAB23, RARA, RARG, RASSF1, RB1, RBBP8, RBCK1, RBL2, RBPJ, RCOR1, RCOR2, REL, RELB, RERE, RFX1, RFX3, RGCC, RIGI, RIOX2, RIPK1, RIPK2, RNF19A, RORC, RPS27A, RPS3A, RPS6KA5, RPTOR, RREB1, RUNX3, SATB1, SCML1, SF1, SGK1, SIAH1, SIM1, SIN3A, SIRT1, SIRT2, SIRT6, SIX5, SKI, SKOR1, SLC26A3, SMAD2, SMAD4, SMAD7, SMARCA5, SMARCB1, SNAPC2, SOX13, SP1, SP100, SP140, SP3, SP4, SPEN, SRA1, SREBF1, SREBF2, SRF, SRI, STAT1, STAT3, STAT4, STAT5B, STK4, SUB1, SUPT3H, TAB2, TAF1D, TAF6L, TAF9B, TBK1, TBL1X, TBR1, TBX19, TBX21, TBX6, TCEA1, TCF24, TCF25, TCF7L2, TEF, TFB1M, TGFBR3, TGIF1, TLE4, TLR9, TNF, TNFAIP3, TNFRSF10A, TNFRSF11A, TNFRSF4, TNFSF11, TNFSF4, TRAF1, TRAF3, TRAF5, TRERF1, TRIB1, TRIB2, TRIM14, TRIM22, TRIM25, TRIM26, TRIM31, TRIM38, TRIM8, TSC22D2, TSHZ2, TUT4, TXK, TXN, UBC, UBE2N, UBE2V1, UBP1, UBTF, UFL1, VAV1, VDR, VEGFA, VEZF1, XBP1, XPO1, XRCC5, YEATS4, YWHAZ, ZBTB17, ZBTB25, ZBTB35, ZBTB4, ZC3H12A, ZEB1, ZEB2, ZFAT, ZFP36L1, ZFP36L2, ZFP90, ZHX2, ZKSCAN2, ZKSCAN5, ZMYM2, ZMYND8, ZNF217, ZNF24, ZNF263, ZNF267, ZNF274, ZNF292, ZNF302, ZNF311, ZNF345, ZNF367, ZNF384, ZNF398, ZNF438, ZNF445, ZNF500, ZNF623, ZNF668, ZNF750, ZNF789, ZSCAN10, ZSCAN2, ZSCAN22

Column: 12864_2016_3077_MOESM2_ESM.xlsx-Sheet_S5-Unnamed_142
Genes (419): ABT1, ADAM8, AFF4, AHR, AKNA, ALX4, ARHGAP35, ARHGEF2, ARID3A, ARID5A, ARID5B, ARRB1, ARRB2, ASPSCR1, ATF1, ATF4, ATF7IP, ATF7IP2, BACH1, BARHL1, BAZ1B, BAZ2A, BCL10, BCL11B, BCL6, BCLAF1, BCOR, BHLHE40, BLZF1, BMAL1, BPTF, BRD3, BTAF1, BTG2, CAMK1D, CARD11, CARD8, CASK, CASZ1, CBFA2T3, CBFB, CBL, CCND2, CCND3, CD19, CDCA4, CDCA7, CDK1, CDK9, CEBPB, CERS2, CERS3, CERS4, CERS5, CFLAR, CHD4, CITED2, CMIP, CMKLR1, CNOT7, CREB1, CREB3, CREB3L2, CREB3L4, CREBBP, CREBL2, CREBRF, CREM, CRTC3, CRY2, CSRNP1, CTCF, CTDP1, CTNNBIP1, CUX1, CUX2, CYLD, DBP, DDX3X, DEAF1, DMAP1, DVL2, DYRK2, E2F2, E2F3, EBF1, EEF1A1, EGR1, EGR3, ELF2, ELK3, ELK4, ENO1, ENPP2, EOMES, EP300, ESRRA, ETS1, ETV1, ETV3, ETV6, ETV7, FBXW7, FLNA, FOS, FOSB, FOSL2, FOXB1, FOXJ1, FOXJ2, FOXK2, FOXN3, FOXO3, FOXP1, GABPB1, GAS7, GATA3, GATAD2B, GFI1, GPBP1, GSK3B, GTF2B, GTF2H1, GTF2I, GTF3A, GTF3C6, HCFC1, HDAC5, HDAC7, HIC1, HIF1A, HIVEP2, HIVEP3, HMGA1, HMGB2, HMOX1, HNRNPD, HNRNPK, HTT, ICAM1, ID2, IFI16, IKBKB, IKZF1, IRF1, IRF2, IRF4, IRF7, IRF9, ISL2, JAK2, JMY, JUN, JUNB, JUND, KAT2B, KAT5, KAT6B, KLF10, KLF11, KLF12, KLF13, KLF14, KLF16, KLF2, KLF3, KLF6, KLF7, KLF9, KRAS, LCOR, LDB1, LEF1, LITAF, LMO4, LRP8, LZTS1, MAF, MAFF, MAFG, MALT1, MAMSTR, MAPK10, MAPK3, MAPK9, MAX, MAZ, MED13, MEF2D, METTL21A, MIS18BP1, MLX, MNT, MORF4L2, MRTFA, MSRB2, MTDH, MTPN, MXI1, MYB, MYC, MYNN, MYT1, MZF1, NAB1, NBN, NCOA1, NFATC2, NFE2L3, NFIL3, NFKB1, NFKB2, NFKBIA, NFKBID, NFKBIZ, NFYA, NFYC, NKX2-6, NLRC5, NOCT, NOD1, NOD2, NOTCH1, NPAT, NPM1, NR1D1, NR1D2, NR1H2, NR2C1, NR3C1, NR4A2, NR4A3, NR6A1, NRF1, OCA2, ORAI1, OSR1, PA2G4, PARP1, PATZ1, PBX2, PBX4, PCNA, PELI1, PER1, PHF20, PHTF2, PIAS4, PIM1, PKNOX1, PMF1, POU2F2, POU3F1, PPARD, PRDM1, PRDM14, PRDM2, PRKCA, PRKCQ, PRKD2, PRMT2, PSMA6, PTTG1, PTTG1IP, PURA, RAB23, RARA, RB1, RBBP8, RBCK1, RBL2, RBPJ, RCOR1, REL, RELB, RERE, RFX3, RIPK1, RNF19A, RORA, RORC, RPS27A, RPS6KA5, RPTOR, RUNX2, RUNX3, RXRA, SATB1, SCAND1, SF1, SIN3A, SIRT1, SIRT2, SIX5, SKI, SLC2A4RG, SMAD2, SMAD3, SMAD4, SMAD7, SNAPC2, SND1, SOST, SOX12, SOX13, SP100, SP110, SP3, SP4, SPEN, SPIC, SPOP, SRCAP, SREBF1, SREBF2, STAT1, STAT3, STAT4, STAT5A, STAT5B, STK4, SUB1, SUPT3H, TAB2, TACC1, TACC3, TAF1B, TAF4, TAF6L, TBL1X, TBX2, TBX21, TCF20, TCF24, TCF25, TEF, TFAP4, TFDP1, TFEB, TGFBR3, TGIF1, THBS1, TLE4, TLR9, TNF, TNFAIP3, TNFRSF10A, TNFRSF4, TNFSF13B, TP53, TRAF1, TRAF2, TRAF3, TRAF5, TRERF1, TRIB1, TRIB2, TRIM14, TRIM22, TRIM25, TRIM27, TRIM62, TRIM8, TSC22D2, TSC22D3, TSC22D4, TSHZ1, TSHZ2, TSHZ3, TULP4, TXK, UBC, UBE2V1, UBTF, USF2, VAV1, VDR, YAF2, YBX1, YEATS4, YWHAZ, YY1, ZBTB1, ZBTB35, ZC3H12A, ZEB1, ZEB2, ZFAT, ZFP36L1, ZFP36L2, ZFP90, ZFPM1, ZGPAT, ZHX2, ZKSCAN3, ZKSCAN4, ZKSCAN5, ZMYM2, ZMYND8, ZNF217, ZNF24, ZNF263, ZNF267, ZNF274, ZNF292, ZNF302, ZNF345, ZNF398, ZNF438, ZNF518B, ZNF616, ZNF623, ZNF665, ZNF668, ZNF789, ZNF81, ZNF92, ZSCAN10, ZSCAN30
